Source: Rummagene, which extracts columns of genes from supplementary tables. Genes are given as human symbols even where the study used another organism, and not in the table's order.

Genes (26): ACTN3, ACTN4, AGER, CLDN20, FGF10, GSK3B, HHIP, HOXA1, HOXB4, IGF1, ITGB5, KAT8, KDR, MMP24, NCOR1, NCOR2, NR3C1, PTCH1, RARB, ROR2, RUNX1, SERPINC1, SOX9, TNS1, WNT2B, WNT9A
Column: fcae380_supplementary_data.docx-1-Gene

Genes (34): AGER, BMP4, CSNK2B, CTNND1, DSP, ELN, FARP2, FGF18, FGFR3, FGFR4, GATA6, GFI1, GJE1, HHIP, ITGAV, KAT7, MAPRE1, MMP15, NFATC3, PARD3, PDGFB, PPARD, PTCH1, RARA, RUNX2, RUNX3, SERPING1, SFRP2, SFTPD, SOX9, TCF7L1, TGFB2, TNS1, WNT7A
Column: fcae380_supplementary_data.docx-1-Gene_1

Genes (7): CSNK2B, ITGAV, KAT8, MMP24, NFATC3, PTCH1, TNS1
Column: fcae380_supplementary_data.docx-7-Gene

Genes (8): CSNK2B, ITGAV, KAT8, MMP24, NFATC3, PTCH1, SERPINC1, TNS1
Column: fcae380_supplementary_data.docx-9-Gene

Paper: PMC11562126
